Paper: PMC11399402 (part 2 of 2)
Gene lists read by software from the paper's tables and supplementary files (Rummagene). Names were converted to human gene symbols, whatever the organism studied; row order is not kept.

Column: 41598_2024_72406_MOESM3_ESM.pdf-2-KIF11
Genes (160): ADGRL1, CAVIN3, CDK14, CDK16, CDK17, JADE1, KAT6A, KIF15, KIF20B, KIF26A, KIF2C, KLF5, KLHL5, KNTC1, KPNA3, LAMA4, LAMTOR2, LARGE1, LARP7, LASP1, LEFTY1, LEFTY2, LHPP, LINGO1, LOXL2, LRAT, LRFN3, LRP2, LRRN1, LSG1, LSM3, LSM4, LYPD1, MAGED2, MAN2C1, MAP3K11, MAP3K12, MAPRE2, MAST1, MAT2B, MCTS1, MDC1, MED12, MED17, MED25, MEX3C, MKKS, MLH1, MLLT10, MOBP, MORF4L1, MORF4L2, MOSPD3, MPND, MRPL15, MRPL43, MRPL47, MRPS11, MRPS18B, MRPS23, MRPS27, MRPS31, MSC, MSL3, MTF2, MTM1, MTSS1, MUS81, MYNN, MYO9A, NAA30, NAA38, NAALAD2, NANOG, NBR1, NCBP1, NCDN, NDUFA11, NDUFA2, NDUFB5, NDUFB8, NEBL, NEDD4L, NFE2L3, NIP7, NIT1, NKIRAS1, NKTR, NME7, NMU, NOC3L, NOL6, NOTCH1, NSUN3, NUCKS1, NUDT4, NUFIP2, NUP160, NUSAP1, OAZ2, OBSL1, ODF2L, OGA, OGT, OIP5, OLFML3, ORC1, ORC6, OSBPL1A, OSGEP, OXA1L, PAK1, PARG, PCBP1, PCF11, PCNX3, PCSK5, PDCL, PDPN, PER2, PGAP3, PGM2L1, PHF23, PHF8, PIF1, PIH1D1, PIK3R3, PIN4, PIP5K1C, PIPOX, PITX2, PLEKHA3, PLEKHG3, PLPP1, PLPP5, PNMA1, POLDIP3, POLE3, POLR3E, POLR3G, POU2F1, POU5F1, PPM1B, PPP1R10, PPP1R11, PPP1R15A, PPP1R2, PPP2R1A, PPP2R1B, PPP2R3A, PPP2R3C, PPP2R5C, PRCC, PRDM14, PRDX1, PRKAR1A, PRKRIP1, PRNP, SMIM3, VWA5A

Column: 41598_2024_72406_MOESM3_ESM.pdf-2-NFKB1
Genes (158): CIMAP1C, NFRKB, NHLRC1, NMUR2, NPEPL1, NRSN1, NT5DC1, NUDT8, NUP107, NXF1, ODF2, OLFM1, OMD, OPN1SW, OR1D2, OR2H1, OR5K4, OR7D4, OXA1L, P2RX2, P2RY11, P2RY12, PARP3, PCDHA1, PCF11, PDE2A, PDZD11, PHB1, PHB2, PIM2, PITX1, PITX3, PKLR, PKP1, PLCL1, PLPP6, PLS3, PNPO, PODNL1, POLH, POLR2E, POU5F1, PPOX, PPP1R15B, PPP2R3A, PRDM13, PRDM14, PRDM9, PRDX3, PRDX6, PRELP, PRG3, PROP1, PRSS58, PSMD2, PSPH, PSTPIP2, PXN, RAD17, RAD9B, RALGDS, RAP1GAP, RASEF, RBBP6, RBM10, RBM17, REXO1, RHOA, RICTOR, RIN1, RNF216, RNF40, RRAS, RUFY4, SAMD7, SBSPON, SCGB1A1, SENP6, SERPINB10, SERPINB2, SERTAD2, SETD1B, SF3A1, SF3A3, SFPQ, SFXN3, SH3BP4, SLC16A3, SLC17A9, SLC25A23, SLC25A42, SLC2A12, SLC2A9, SLC46A3, SMPD1, SMU1, SNAP23, SOAT2, SON, SOX14, SPI1, SPINK7, SRSF3, STK10, STK4, SUB1, SUV39H2, SVIL, SYF2, SYNCRIP, SYTL4, TAAR5, TADA2B, TAF12, TAF2, TAF7, TALDO1, TAS2R45, TAX1BP1, TBC1D10A, TCEAL1, TCL1A, TCP1, TFDP2, TFPT, TIFA, TIGD3, TMED3, TMEM14B, TMEM14C, TMEM204, TOB2, TPD52L1, TPM1, TPR, TRAIP, TRAM2, TRPA1, TSPAN4, TTC23L, TTC39B, TTC4, UBE2V1, UBR5, UBXN8, UFSP1, ULK2, UPP2, VARS1, VWF, WAC, WBP2, WDR53, WDR5B, WDR82, XRCC1, YAP1, YIPF7

Column: 41598_2024_72406_MOESM3_ESM.pdf-3-RNASEH2A
Genes (159): BRWD1, DMAC1, DMKN, DNAAF10, ENHO, EPCAM, KMT5B, PMEL, RCC2, RLIM, RNF149, RNF175, RNF41, RPA3, RPL22, RPS10, RPS19, RPS21, RPS3, RPS6KA1, RPSA, RRAS2, RRP9, RYBP, SALL2, SAPCD2, SBK1, SC5D, SCAMP5, SCG3, SCG5, SCGB3A2, SCHIP1, SCNN1A, SDC4, SEC61A2, SELENON, SEMA4C, SEMA6A, SEPHS1, SERPINB8, SERPINB9, SERPINH1, SESN2, SET, SEZ6L2, SFTPC, SH2D2A, SHF, SHISA5, SKA3, SLC16A1, SLC25A11, SLC25A29, SLC25A6, SLC29A1, SLC2A1, SLC2A3, SLC39A1, SLC39A10, SLC3A2, SLC6A6, SLCO1A2, SMS, SNRPB, SNRPF, SNRPN, SNX24, SNX27, SOCS1, SORL1, SOX13, SOX2, SOX4, SPINT1, SPINT2, SPON1, SPRY2, SPRY4, SRSF10, SSBP3, SSR4, ST6GAL1, ST8SIA1, STC2, STK17A, STK26, STK35, SYT6, TAC3, TALDO1, TBC1D16, TBCD, TCEA1, TCF7L1, TDG, TEAD2, TEAD4, TERF1, TFAP2C, TGFB2, TGIF2, THOP1, THY1, TIMM17B, TLE1, TMEFF1, TMEM132A, TMEM169, TMEM50B, TMSB15B, TNC, TNFRSF8, TNNI3, TOMM40, TPM1, TRAF4, TRNP1, TSPAN33, TSPAN6, TSR2, TTC19, UBE2C, UCHL1, UGP2, UNC13A, UNC5B, VASH2, VAV2, VCAN, VPS25, WBP1, WDHD1, WDR72, WFDC2, WNK2, WRNIP1, YARS1, YWHAG, ZBTB39, ZDHHC18, ZDHHC5, ZFP82, ZFR2, ZIC2, ZIK1, ZMYM3, ZMYND8, ZNF217, ZNF232, ZNF281, ZNF286A, ZNF398, ZNF423, ZNF473, ZNF496, ZNF578, ZNF589, ZNF697

Column: 41598_2024_72406_MOESM3_ESM.pdf-3-KIAA0114
Genes (132): ADGRL2, BEND3, CENPU, CEP44, CNMD, FAR2, ICE2, INTS2, KAT7, KIF1A, KIF20A, KIF23, KIF2C, KIF4A, KIF5C, KIFC2, KLHL7, KLKB1, KNTC1, KPNA2, KRR1, KRT18, KRT8, KRTCAP3, LAPTM4B, LARP7, LARS1, LARS2, LCK, LDB2, LEFTY1, LEFTY2, LGALS1, LGALS8, LGR4, LIG1, LIN28A, LINGO1, LMNB1, LMNB2, LRIG1, LRP8, LRRN1, LSM5, LSM6, LSM7, LSR, LUC7L, LYAR, LYPLA1, M6PR, MAD2L2, MAL2, MAN2A1, MAP4K1, MAP7, MARVELD2, MARVELD3, MASTL, MAT2A, MAT2B, MATK, MATR3, MBD2, MCL1, MCM10, MCM2, MCM3, MCM4, MCM5, MCM6, MCM7, MDN1, MEST, METAP1, METTL3, METTL8, MFAP2, MFAP3L, MFGE8, MGST1, MICB, MLLT10, MMP1, MMP25, MRE11, MRPL1, MRPL11, MRPL12, MRPL15, MRPL37, MRPL42, MRPS30, MRPS9, MRS2, MSH2, MSH6, MT1F, MT1H, MT1X, MTA3, MTARC1, MTF2, MTHFD1, MTHFD2, MTIF2, MYB, MYBL2, MYC, MYCN, MYEF2, MYL7, MYO10, MYO19, MYO5C, MYRIP, NAA15, NANOG, NAP1L1, NAP1L2, NAP1L3, NASP, NCAPG2, NDC80, NIFK, NLRP2, OGA, PALD1, PIAS2, RRP1B, SH2B3, TMEM131L

Column: 41598_2024_72406_MOESM3_ESM.pdf-3-MSH6
Genes (159): ARHGAP32, BEX3, CAVIN1, HACD1, IPO5, JADE3, MMUT, MSRA, MSRB2, MTF2, MTHFD2L, MTMR2, MYB, MYCN, MYCT1, MYH10, MYL6B, MYO15B, MYO18A, MYO5C, MYOZ3, NAALAD2, NANOG, NAP1L3, NASP, NBEA, NBL1, NDN, NDUFAF1, NDUFS4, NEDD4, NEK3, NENF, NF1, NFE2L3, NFYB, NHP2, NIPSNAP1, NME1, NME2, NME7, NOTCH1, NOTCH3, NPM3, NPR3, NPTX2, NQO1, NR1H3, NREP, NRIP1, NT5C2, NUDT11, NUFIP1, NUP62CL, OBSL1, OCRL, OR5T2, ORAI3, OSBPL1A, P2RX1, PAFAH1B3, PAICS, PAIP1, PAQR3, PAWR, PBX1, PCCA, PDE1A, PDGFC, PDGFD, PDZD2, PEX11A, PEX12, PFAS, PFN2, PGAP1, PGAP2, PGRMC1, PHB1, PHB2, PHGDH, PHLPP1, PHTF1, PHYH, PIGF, PIGN, PIGP, PIK3R3, PINLYP, PIP4K2B, PKD2, PKP4, PLA2G4A, PLAG1, PLAGL1, PLCB1, PLCB4, PLCH1, PLCXD1, PLEKHA5, PLK2, PLOD2, PLS1, PLS3, PLSCR4, PLXND1, PML, POLD2, POLR3D, POLR3G, PON2, PPAT, PPFIBP1, PPIP5K1, PPM1F, PPM1H, PPP1R26, PPP2R3A, PRDX1, PRDX4, PRKCI, PRKCSH, PRMT5, PROM1, PRRG1, PRSS2, PRSS3, PSMA6, PTPN11, PTPRD, PUS7L, PXDN, RAB13, RAB38, RAB40B, RABGAP1, RALA, RBM12B, RBM7, RBMX, RBPMS, RCBTB1, RCN1, RDX, REC8, REPIN1, RERE, RHOBTB1, RHOBTB3, RIPK2, RMND1, RNF144A, RNF2, RNF8, ROBO1, ROBO3, RPGRIP1L, RPRD1A, TESMIN

Column: 41598_2024_72406_MOESM3_ESM.pdf-3-LRFN3
Genes (160): CDK14, CDK16, CDK17, GDE1, IGDCC4, JADE1, KAT6A, LRIG3, LRP2, LRP3, LRRC49, LRRN1, LSM3, LSM5, LYPD1, MAN2C1, MAP1LC3B, MAP3K11, MAP3K12, MAPK14, MAPK8, MARVELD2, MAT2B, MBOAT2, MCC, MCTS1, MDH1, MED12, MED23, MED25, MEF2A, METTL8, MICA, MICB, MKKS, MKRN1, MLH1, MLLT10, MMP2, MMP9, MOB3B, MOBP, MORF4L1, MORF4L2, MOV10, MPDZ, MRE11, MRPL27, MRPL37, MSC, MSH2, MSL3, MTM1, MTMR1, MUS81, MYEF2, MYO3A, NAA30, NAA38, NAALAD2, NADSYN1, NANOG, NAP1L2, NBR1, NCAPD2, NCOR1, NDUFA13, NDUFB3, NDUFS2, NEBL, NEDD4L, NFAT5, NFE2L3, NFS1, NIF3L1, NIP7, NKTR, NME7, NMT1, NMU, NOC3L, NODAL, NOL6, NOLC1, NPAS2, NSMCE3, NSUN3, NT5C2, NUCKS1, NUDT5, NUP54, NUSAP1, NVL, OAZ2, OBSL1, ODF2L, OGA, OIP5, OLFML3, ORC1, ORC6, OSBPL1A, OSGEP, OSR1, OTUB1, OTUD7B, OXA1L, P4HA1, PALB2, PAPSS2, PARG, PARP8, PBX1, PCBP1, PCNA, PCNX3, PDCL, PDHB, PDPN, PEA15, PERP, PEX1, PGAP3, PHF23, PHF8, PHGDH, PHTF2, PICALM, PIGL, PIH1D1, PIK3R2, PIM2, PIPOX, PITX2, PKIB, PKIG, PKMYT1, PLEKHA3, PLEKHG3, PLPP1, PNMA1, PODXL, POLL, POLR1A, POLR3D, POLR3G, POU2F1, POU4F1, POU5F1, PPFIBP1, PPIL3, PPP1R16B, PPP1R2, PPP2R1A, PPP2R1B, PPP2R3A, PSME3IP1, RPRD1A, SMIM3, TMT1A

Column: 41598_2024_72406_MOESM3_ESM.pdf-3-PRPF19
Genes (161): ANO8, CRIPTO, ELP6, HSPA13, NEMF, PHAX, PIP4P1, PNISR, PRPF38A, PRPSAP1, PRR11, PRSS8, PSEN2, PSMB1, PSMC2, PTN, PTPN2, PTPN3, PUM1, PWP1, RAB15, RAB17, RAB25, RAB3GAP2, RAB4B, RAB5A, RAD23A, RAD54B, RANBP10, RASA1, RASGRF2, RASL11B, RBBP9, RBM22, RBM23, RBM39, RBPMS, RCOR3, RDH10, RDH11, REST, RFX1, RGS10, RIC8B, RIF1, RIPK1, RMI1, RNF14, RNF24, RNF31, ROR1, RPL15, RPL30, RPL36A, RPL7, RPL9, RPLP1, RPS18, RPS26, RPS29, RPS3A, RRN3, RRS1, RSF1, RSRC2, RTN2, SALL1, SAP30, SASH1, SAT1, SAV1, SC5D, SCAF1, SCAF4, SCG3, SCNM1, SCNN1A, SDCCAG8, SDHD, SEMA6A, SENP2, SERPINA1, SET, SF3B5, SFPQ, SFRP1, SFRP2, SFXN1, SGK3, SGMS1, SGTA, SH3GL3, SKIL, SLC38A2, SLC39A1, SLC3A2, SLC44A1, SLC7A11, SLC7A5, SMAD3, SMG7, SNAPC1, SNAPC3, SNRPA, SNRPD3, SNRPN, SNX1, SORT1, SOX2, SP2, SPAG9, SPCS2, SPIRE1, SPRED1, SRSF4, SRSF7, SSBP3, SSR4, ST3GAL2, STAP2, STAT3, STC1, STXBP2, SUFU, SUGP2, SULF1, TAF12, TAF15, TAL1, TALDO1, TARBP2, TBC1D10B, TBC1D17, TBL1XR1, TBP, TCF20, TCF7L1, TCF7L2, TEAD2, TGIF2, THBS2, THOP1, TIA1, TIAL1, TIMM8B, TIMM9, TIMP4, TIPIN, TJP3, TLE1, TLE2, TLE3, TMEM108, TMEM109, TMEM123, TMEM160, TMEM170A, TMEM63A, TMSB10, TNC, TNFAIP2

Column: 41598_2024_72406_MOESM3_ESM.pdf-3-YY1
Genes (19): ZC3H18, ZDHHC15, ZDHHC20, ZFP36, ZFP64, ZIC4, ZNF136, ZNF138, ZNF197, ZNF35, ZNF354A, ZNF43, ZNF513, ZNF546, ZNF711, ZNF786, ZNHIT3, ZSCAN10, ZSCAN32

Column: 41598_2024_72406_MOESM3_ESM.pdf-4-NBR2
Genes (155): AZIN1, CENPV, COXFA4, GINS2, IGDCC3, IPO5, JADE1, NAMPT, NECTIN3, NEFL, NFE2L3, NFYB, NIPBL, NIPSNAP1, NLGN4X, NLGN4Y, NLN, NME1, NME2, NMU, NOC3L, NODAL, NOLC1, NOP10, NOP56, NOVA1, NPM1, NPM3, NPTX2, NR6A1, NSD1, NTHL1, NTS, NUBP1, NUCKS1, NUCLEOLIN, NUDT1, NUDT15, NUDT5, NUFIP1, NUP107, NUP160, NUP205, NUP35, NUP37, NUP54, NUP62, NUP88, NUSAP1, OAZ2, OCLN, OIP5, OLFM1, ORC1, ORC2, ORC3, OSBPL9, OTX2, PAICS, PAK1, PAK1IP1, PANK2, PARP1, PASK, PAWR, PAXIP1, PBX1, PCDH1, PCNA, PDCD2, PDE6G, PDE9A, PDK1, PDPN, PFAS, PFDN4, PFN1, PGK1, PGM1, PHIP, PIF1, PIGW, PIK3CB, PIM1, PIM2, PIPOX, PITPNC1, PITX2, PKD2, PKP4, PLA2G3, PLCB3, PLCL2, PLK4, PLP1, PLPP1, PLPP2, PLS1, PLS3, PMAIP1, PNMT, PNN, PODXL, POLA1, POLD1, POLE2, POLR1B, POLR2D, POLR3G, POLR3K, POU2F1, POU5F1, PPAT, PPM1B, PPP1CC, PPP1R16B, PPP1R1A, PPP2R1B, PPP2R2B, PRDM14, PRDX1, PRDX2, PRIM1, PRIM2, PRKAA2, PRKCB, PRKCI, PRKCQ, PRKDC, PRKX, PRODH, PROM1, PRPS1, PSIP1, PSMA2, PSMA3, PSME3, PTBP1, PTK7, PTPN2, PTPRG, PTPRZ1, PTTG1, PUS1, PWP2, PYCR2, RAB3B, RABGAP1L, RAD51, RAD51AP1, RAD54B, RARRES2, RASL11B, SERBP1, TGS1

Column: 41598_2024_72406_MOESM3_ESM.pdf-4-RPL10L
Genes (156): CEP41, IFT70A, LDAF1, RPL41, RPP40, RRAGD, RSL1D1, RXYLT1, SALL2, SATL1, SC5D, SCARB2, SCARF1, SCCPDH, SCD, SCHIP1, SCMH1, SCML2, SCN3A, SCN9A, SDCCAG8, SEC63, SELENOP, SEMA6A, SEPHS1, SERF1B, SERPINB6, SERPINE2, SERPING1, SERPINI2, SH3BGR, SH3BP4, SIRT5, SLC19A2, SLC25A13, SLC2A10, SLC2A5, SLC35F2, SLC35G2, SLC39A14, SLC39A8, SLC7A8, SMAD1, SMARCA1, SMARCA2, SMARCC1, SMYD3, SNRPD1, SNRPF, SOCS2, SOCS5, SOX12, SOX4, SPAG16, SPART, SPATS2, SPATS2L, SPIDR, SPIN1, SPIN2B, SPINK2, SPP1, SPRED2, SPRY1, SPRY2, SPTLC2, SQLE, SRBD1, SRI, SSBP2, ST3GAL6, STAC, STAT5A, STAU2, STK32B, STMN1, STON1, STX3, SUOX, SYNGR1, SYPL1, TAOK3, TARBP1, TARS1, TBC1D16, TBC1D8B, TCEAL1, TCEAL4, TCF12, TCF7L2, TEK, TEX30, TFEC, TFPI, TGIF2, THG1L, THSD7A, THYN1, TIE1, TIMM9, TM4SF1, TM7SF3, TMED3, TMEFF1, TMEM135, TMEM220, TMEM254, TMEM38B, TMEM45A, TMEM97, TMSB15B, TNFRSF1A, TNFRSF21, TNFSF4, TNRC18, TNS3, TOM1L1, TOMM34, TOX, TP53BP1, TP53I3, TPD52L1, TPRKB, TRAF3IP2, TRAPPC6A, TRIM16, TRIM24, TRIM32, TRIM5, TRIM68, TRIP6, TRMT112, TRPV1, TSC22D1, TSPAN2, TSPAN3, TSPYL4, TSPYL5, TTC28, TUBGCP4, TXN, TXN2, TXNRD3, UBE2E1, UBE2E3, UCHL1, UCK2, UFC1, UNC119B, UNC13B, UNG, UQCRB, USE1, USP22, USP39, VASH2

Column: 41598_2024_72406_MOESM3_ESM.pdf-4-PPP2R3C
Genes (158): CAVIN3, IFT27, NEMF, PEX2, PMEL, PNISR, PPP2R5C, PRCP, PRDM14, PREPL, PRNP, PRPF19, PRPF31, PRPF38A, PRPF39, PRR11, PRSS8, PSEN2, PSENEN, PSMA1, PSMB1, PSMB4, PSMB5, PSMC2, PSMD14, PSMD9, PTCD3, PTN, PTPN1, PTPN2, PWP1, R3HDM1, RAB15, RAB17, RAB25, RAB38, RAB3GAP2, RAB5A, RAB5B, RABL3, RAD23A, RAD54B, RAI1, RANBP10, RANGAP1, RAP1A, RARB, RASA1, RASGRF2, RASL11B, RBBP4, RBFOX2, RBM14, RBM22, RBM39, RBM4, RBM7, RBP1, RBPMS, REST, RFX1, RGS10, RIC8B, RIF1, RIPK1, RNF121, RNF2, RNF24, RNF25, RNF31, ROR1, RPL17, RPL21, RPL32, RPLP1, RPP25, RPS13, RPS18, RPS26, RPS27A, RPS3A, RRN3, RRS1, RSPRY1, RSRC2, RUNX1T1, RYR3, S100A11, SALL1, SALL2, SALL3, SART3, SASH1, SAT2, SAV1, SC5D, SCAF1, SCAF4, SCG5, SCGB3A2, SCNM1, SCNN1A, SDC4, SEC22B, SEC22C, SEC24A, SECISBP2, SELENOP, SEMA3C, SEMA4F, SENP2, SERINC3, SERP1, SERPINA1, SERPINH1, SET, SF3B1, SF3B5, SFI1, SFRP1, SFRP2, SFT2D3, SGK1, SGK3, SGMS1, SIN3B, SKIL, SLAIN2, SLC1A1, SLC30A7, SLC36A4, SLC39A9, SLC40A1, SLC44A1, SLC7A11, SLC7A5, SMAD3, SMG5, SNRNP70, SNRPA, SNRPE, SNRPN, SNUPN, SNX1, SON, SORBS1, SOX2, SP2, SPAG9, SPARC, SPART, SPIRE2, SPRED1, SPRY1, SRSF4, SS18L2, SSBP2, SUGP2

Column: 41598_2024_72406_MOESM3_ESM.pdf-4-TNFSF5IP1
Genes (79): CEP41, DCAF11, DNAJC2, NSD3, TNRC6A, TOP2A, TPM3, TRA2A, TRIM16, TRIM22, TRIM24, TRIT1, TRPC4AP, TSC22D1, TTF2, TUBB, TUBG1, TXNDC12, TXNRD1, UBC, UBE2C, UBE2D3, UBE2T, UBE2W, UBP1, UBQLN4, UBR1, UBR5, UFD1, UFM1, UGT8, UIMC1, UQCR10, URM1, USO1, USP25, USP44, USP49, USP7, VASH2, VASP, VAT1, VCAN, VIM, VPS35, VPS52, WBP11, WDFY2, WDR36, WDR77, WDR81, XAB2, XRRA1, ZCCHC14, ZCCHC3, ZCRB1, ZEB2, ZFP36L1, ZFYVE19, ZIC1, ZIC2, ZIC3, ZIK1, ZNF140, ZNF217, ZNF281, ZNF286A, ZNF300, ZNF331, ZNF335, ZNF428, ZNF516, ZNF646, ZNF664, ZNF668, ZNF677, ZNF701, ZNF770, ZSCAN2

Column: 41598_2024_72406_MOESM3_ESM.pdf-5-RBBP6
Genes (154): CRIPTO, EPCAM, EXOC2, GINS4, LRRC8B, MAK16, MED30, PMEL, PNISR, PPTC7, RBBP8, RBM14, RBM28, RBM39, RBPJ, RBPMS2, RCC2, RECQL, RET, RFC2, RFC3, RFC4, RFC5, RGMA, RGS17, RIF1, RLIM, RMI1, RNASEH2A, RNF125, RNF138, RNF41, RNMT, ROBO1, ROR1, RPA3, RPL12, RPL24, RPL39L, RPL4, RPL6, RPL7, RPLP0, RPRM, RPS19, RPS2, RPS24, RRAS2, RRM1, RRM2, RRP9, RRS1, RUVBL1, SACS, SALL1, SALL2, SALL3, SALL4, SCG3, SCGB3A2, SCLY, SCNN1A, SEC22C, SEMA3A, SEMA4C, SEMA5B, SEMA6A, SENP3, SEPHS1, SERPINB9, SERPINH1, SET, SF3A1, SFRP1, SFRP2, SIRT1, SKIL, SKP2, SLC13A3, SLC16A1, SLC1A5, SLC25A29, SLC29A1, SLC29A2, SLC2A3, SLC38A1, SLC39A10, SLC3A2, SLC4A11, SLC5A6, SLC6A8, SLC7A3, SLC7A8, SMARCA5, SMC2, SMC6, SMS, SNRPA, SNRPA1, SNRPD2, SNRPD3, SNRPF, SNRPN, SNTB1, SORD, SORL1, SOX11, SOX2, SOX3, SPAG5, SPRY1, SPRY4, SRP72, SRRM1, SRSF1, SRSF11, SRSF7, SS18L2, SSB, SSBP1, ST6GAL1, STC1, STRBP, SUPT16H, SWAP70, SYNC, SYNGR3, SYT6, TACC3, TAF4B, TAF9B, TARS1, TCEA1, TCF7L1, TEAD4, TERF1, TFAM, TFAP2C, TFRC, THOC1, THY1, THYN1, TIA1, TIMP4, TIPIN, TK1, TKT, TMEFF1, TMPO, TNFRSF8, TNNI3, TNNT1, TNPO1, TNPO3

Column: 41598_2024_72406_MOESM3_ESM.pdf-5-VAV3
Genes (40): DYNC2I1, TCEAL9, VGLL4, VPS8, VRK2, WASF1, WDR5B, WWOX, XBP1, YWHAE, ZBED4, ZBED8, ZDHHC4, ZFAND1, ZKSCAN1, ZKSCAN4, ZKSCAN7, ZMIZ1, ZMYM3, ZNF184, ZNF189, ZNF219, ZNF22, ZNF232, ZNF248, ZNF281, ZNF423, ZNF444, ZNF470, ZNF529, ZNF606, ZNF609, ZNF629, ZNF654, ZNF671, ZNF710, ZNF835, ZSCAN26, ZSCAN31, ZSCAN9

Column: 41598_2024_72406_MOESM3_ESM.pdf-5-SSBP3
Genes (160): ANO8, CRIPTO, DCAF11, DCAF13, DRAM2, EIPR1, ELP6, GPN1, IGFLR1, NSD3, PIP4P1, SARAF, ST3GAL2, STAT3, STC1, STK11IP, STK36, STRN, STXBP2, SUFU, SULF1, SUMO1, SUPT4H1, SUPT7L, TAF12, TAF4B, TAL1, TALDO1, TARBP2, TBC1D10B, TBCC, TBK1, TBL1X, TBL1XR1, TBP, TCEAL8, TCERG1, TCF20, TCF7L1, TCF7L2, TERF1, TFB2M, TFPT, THAP1, THAP8, THBS2, TIA1, TIAL1, TIAM1, TIMP4, TLCD1, TLE2, TLE3, TMED10, TMEM108, TMEM109, TMEM123, TMEM135, TMEM160, TMEM170A, TMEM205, TMEM43, TMEM59, TMEM60, TMEM63A, TMEM87A, TMSB10, TNC, TNFRSF12A, TNPO1, TNRC6A, TOMM40L, TOP2A, TPX2, TRAF7, TRIM16, TRIM22, TRIM24, TRIP10, TRIP4, TRPC4AP, TSC22D1, TSC22D2, TSPAN6, TTC31, TTF1, TTF2, TUBG1, TXNDC5, TXNRD1, TYW3, UBAP2, UBC, UBE2D3, UBE2S, UBE2T, UBE2W, UBP1, UBQLN4, UBR5, UFD1, UFM1, UIMC1, UNC5D, UQCR10, URM1, USP10, USP16, USP3, USP44, USP7, UTP14A, UXS1, VAPB, VCAN, VIM, VLDLR, VPS35, VPS52, VRK2, VRK3, WARS1, WBP11, WDHD1, WDR20, WDR36, WDR6, WDR62, WDR77, WDR81, WDTC1, WEE1, WWC3, XAB2, YAP1, ZCCHC3, ZCRB1, ZEB2, ZFAND6, ZFP36L1, ZFP42, ZIC1, ZIC2, ZIC3, ZIK1, ZNF112, ZNF174, ZNF185, ZNF202, ZNF217, ZNF226, ZNF281, ZNF286A, ZNF300, ZNF331, ZNF398, ZNF473, ZNF516, ZNF521, ZSCAN32

Column: 41598_2024_72406_MOESM3_ESM.pdf-6-TOP2A
Genes (84): BRWD1, DCAF13, DMKN, ENHO, GALNT17, JMJD1C, NR2C2AP, RCC1L, TMX1, TPD52, TPM1, TPM3, TPX2, TRERF1, TRIM14, TRIM2, TRIM22, TRIM24, TRIM36, TTC19, TTF2, TTK, TUBA4A, TUBB, TUBB6, UACA, UBA2, UBA3, UBE2C, UCHL1, UGGT1, UGP2, UGT8, UNC5D, UNG, UQCRH, USO1, USP1, USP28, USP32, USP44, USP46, USP9X, USP9Y, UTF1, VANGL2, VBP1, VENTX, VRK1, VSNL1, WDHD1, WDR12, WDR3, WDR4, WFDC2, XPO1, XRCC5, YBX2, YTHDF2, ZBTB3, ZFP42, ZIC2, ZIC3, ZMYM2, ZNF107, ZNF117, ZNF146, ZNF195, ZNF257, ZNF267, ZNF273, ZNF281, ZNF331, ZNF398, ZNF43, ZNF48, ZNF518A, ZNF567, ZNF589, ZNF614, ZNF638, ZNF770, ZNF93, ZSCAN18

Column: 41598_2024_72406_MOESM3_ESM.pdf-6-ZNF684
Genes (5): DNAJC2, ZNF701, ZNF770, ZNRF2, ZSCAN10
